Paper: PMC3484025
Source: Rummagene, which extracts columns of genes from supplementary tables. Genes are given as human symbols even where the study used another organism, and not in the table's order.

Column: 2040-2392-3-3-S2.xlsx-Unique_Genes-gene_name; 2040-2392-3-3-S1.xlsx-TotalCombined-Gene_Name
Caption: of SNPs, 140 genes were uniquely implicated as eQTL targets. Of these 140 genes, 6**2**  Additional file 2Table S2. Provides additional information on each gene that was targeted in cerebellum and parietal tissues by an autism-associated eQTL SNP  Click here for file
Genes (133): SLC4A1AP, CXCL2, PRR19, LONP2, MPL, STEAP3, OLFM3, ELK4, S100G, FMNL1, TMEM217, WDR3, METTL15, FLT4, BBS4, QSER1, OSBPL1A, GBX2, PANX2, CHAD, PTPRN2, PTGER4, EEF1A1, THTPA, SETDB1, PRR18, MRPL18, KHNYN, NMT1, TM2D2, MRPS24, ADGRL3, ISLR2, CLVS1, EFCAB14, OR2G3, MRPL28, ERGIC2, MDM2, TOM1L2, YTHDC2, CXorf38, CPNE7, ZFAND5, PEX19, SEL1L2, ATRN, SLC25A12, FNDC9, NIPSNAP3A, CCDC122, RSAD1, PIPOX, KRT81, ZNF679, FGA, TLR9, AHDC1, FLACC1, NSUN2, COIL, ZNF804B, NPAT, CITED4, KDR, CHRNA1, DLEU7, HS3ST4, PRELP, CAB39L, HAPSTR1, ANKS1A, KRT74, SLC39A8, SIPA1L1, WDR6, SUPT3H, PISD, SNX4, MYH9, FRA10AC1, PEX6, SUB1, LINGO1, METAP1D, FAM90A1, CALN1, GPN1, RNF20, LRPPRC, ISLR, SNAPC1, ACSF2, SRSF2, RPL26L1, MED20, TNKS2, ZNF626, CBR4, WDR36, DALRD3, SLC44A3, SCARB1, PRSS3, OR2AT4, SLC22A8, CNN3, P3H4, ERN1, HSD17B3, MRPL51, CCL1, PANX1, SYNE4, ZBTB46, CPNE1, GSDME, SV2A, SRGAP1, LMO1, PABPC5, RASA1, HTR5A, ZSCAN18, NAAA, SLITRK6, SNX32, EIF3G, CPSF1, SYNGR3, SPAG1, HSP90B1, LACC1

Column: 2040-2392-3-3-S1.xlsx-UniqueSNPs-gene
Caption: were redundancies of the 256 unique eQTL SNPs. Of the unique 256 eQTL SNPs, 2**1**  Additional file 1Table S1. Includes all eQTL from enrichment analysis identified in parietal and cerebellar tissues, from all of the four primary GWAS analyses. Worksheets provided in the database include information on the eQTL target gene as well as the eQTL host gene  Click here for file
Genes (63): KHNYN, ERN1, GTF3C2, RASSF8, PDZD2, SLC25A12, MOB3B, WARS2, DYNC1I2, KRT81, NSF, ART3, KCNJ6, PRKAR2A, PPP2R5E, C11orf65, TCF4, MAN1A2, SLC12A8, ARIH2, NSUN2, HEPHL1, SLC22A15, KRT86, KRTAP4-6, POU6F2, CXCL11, RSAD1, HAT1, C6orf118, CRIM1, CD80, CEP350, HTR2A, VEPH1, HHAT, CLVS1, MAP3K11, ADGRL3, ANKS1A, DCDC2, RUNX2, RSF1, CAB39L, NPSR1, SPAG17, FBXO32, LONP2, ACSF2, RAI1, QSER1, DENND3, LRPPRC, ADGRB3, DNAH8, SLC44A3, MYO1D, PLD5, NMT1, PANX1, SLC25A20, CYP4F12, METAP1D

Column: 2040-2392-3-3-S1.xlsx-UniqueSNPs-left_gene
Genes (76): WDR3, SLC25A12, PTK2, CCDC17, PRRG4, LACC1, FNDC9, CLEC14A, SLC8A1, KRTAP4-12, HEPHL1, EQTN, CDADC1, BMPER, VTCN1, LRPPRC, CTH, TAF11, NYNRIN, ABCG8, CXCL10, LCLAT1, HTRA4, NRSN1, SPAG4, TIMMDC1, HEG1, ESD, TM4SF18, IP6K2, OR13C2, KLF4, DLG1, FYB2, C5orf22, CAMKMT, CBLN3, ATM, PDE4D, HS2ST1, GADL1, DCAKD, SUPT3H, TTLL12, PRKAR2A, NSG2, RAPGEF2, NPY, TOR1AIP1, ELMO1, AJAP1, ITK, KCNK7, MPV17, MCC, TBX15, ZNF804B, CXCL9, KCNMB1, CCDC170, NTAQ1, CLNK, ABCC11, CYP4F12, C1QL2, DYNC1I2, KRT81, OLFM3, ARGLU1, CCDC68, HAT1, GPHB5, PEMT, VPS41, ICAM2, ACSF2

Column: 2040-2392-3-3-S1.xlsx-UniqueSNPs-right_gene
Genes (85): COL11A1, DLX1, SLC45A4, RAI1, ERN1, KHNYN, AAMDC, FRK, YTHDC2, PCNX3, CAMK4, CAPN13, PLCD3, NFS1, MAN1A2, PANX1, EIF2B4, QSOX1, KRT81, ADAM9, GAS1, CHAD, P4HTM, SCUBE1, NPHP4, SLC10A2, SLC22A15, FNDC9, SLITRK6, TM2D2, KRT86, SLC25A12, CTIF, KLHL38, IFNK, SOD2, KRTAP4-6, OPCML, FSTL5, WNT3, ART3, ETS1, OR13C9, CD47, NRP2, STEAP3, BHLHE41, NIPAL4, IL1R1, TCP11, ESR1, LMBRD1, SIAH1, NSUN2, CLIC5, CNN3, KRT83, LMO4, ISX, MAP3K11, TMEM98, DPY19L1, KRTAP4-5, TM4SF1, KCTD18, OR10H2, ZNF148, MAB21L3, DEPDC7, PPM1B, METAP1D, KLHL29, SETDB2, GPBP1L1, DSC3, NUP54, PDE10A, ASPH, YAE1, MYCBPAP, SLC25A20, C8A, CXCL10, HAT1, SDR39U1
